Gene lists read by software from the paper's tables and supplementary files (Rummagene). Names were converted to human gene symbols, whatever the organism studied; row order is not kept.

Genes (6): BCL6, CDKN2A, GLP1R, IL6R, MMP2, TJP1
Column: mmc1.docx-0-Primers
Caption: Supplementary data 1

Paper: PMC9237631
